Paper: PMC8742018
Source: Rummagene, which extracts columns of genes from supplementary tables. Genes are given as human symbols even where the study used another organism, and not in the table's order.

Column: 41598_2021_4255_MOESM3_ESM.xlsx-YR1d-vs-YR45d-Unnamed_4
Caption: related to pigment synthesis in the YR45d vs. YR90d comparison (Fig. 7 and Table **S3**)  Supplementary Table S3
Genes (1391): ABHD6, KCNJ12, EPOR, RPS6KA5, CRHR2, MEF2D, ATP6V0A2, STK11, ALK, SLC8A1, ALLC, FGF20, TGFA, NPR2, KCNC1, CHAD, HOMER1, CLU, CASQ1, CD40, GABRG3, F2RL2, NOTCH2, GRM2, MGST2, CLDN10, MMP9, NFYB, STIM1, PTEN, SPHK1, ATP1B4, CAMK2B, NRCAM, ATP6V1D, SLC16A10, GRIN2B, GNGT2, WNT2B, PPM1A, S1PR1, NF1, MEF2B, GRIA2, DNMBP, NKX6-1, ATP2B2, DSP, RRAS2, LAMB3, MCHR2, MYL4, GNG4, RYR3, CASQ2, CACNG8, KIT, GNG13, CD163, GLUL, ACHE, MGST3, LIFR, PRPS1, PLA2G10, CYBA, TRPV4, CTSD, GABRB3, PSME2, CACNA2D2, JAK1, SCN5A, BPI, CHRNA10, CPLX1, CPLX3, GAL, CHRNA7, WNT8B, FREM2, DDIT4, ATP6AP1, LRP2, COL9A3, CASP7, NCOA1, MAPK12, RBL2, GRIK1, SKP2, NDUFS1, SLC26A4, GTF2IRD1, TH, AFM, ATP6V1B2, CCR6, DRD5, NCAM2, DUSP3, PPP1R12B, CCK, IL16, ATP6V0D1, NAPA, CFLAR, AHR, NEFM, C3, SLC10A1, SLC6A11, HTR7, MKNK1, CLDN8, RHEB, OXT, UQCR11, LHCGR, IRF8, S1PR4, MAPK8IP1, SERPINC1, EPAS1, KCNN2, SV2A, PLCB3, HRH1, CD6, CXCR1, CACNA1E, ADA, GSK3B, PRKD3, TADA3, PPP3CC, HKDC1, PDGFA, SV2C, DPP4, RBPJ, SLC2A3, SELP, NPY, KCND3, PIK3CG, F7, IL1RAP, BCL2L1, SCN4B, CSNK2A2, CYP11A1, LRRC4C, CACNA1G, IAPP, P2RX3, ACP5, PTPRN, MAPK11, ITPA, LPAR4, C3AR1, PTAFR, SULT2B1, TRIM16, SERPIND1, ARNT2, GUCY1A1, GLS2, CPA2, WNT16, PTPRM, PDE1B, MET, UQCRB, COL6A1, CAMK1D, ATP6V1G1, GNRH2, CYP7A1, EFNA2, CIITA, ERC1, EFNA3, VIP, NLGN2, LPAR1, CNGB3, ITGA2, MCU, HLA-A, GCGR, AMPD1, PTH1R, ITGB8, E2F2, MC5R, CALCA, TGFBR2, CCL24, RFX6, MFNG, CHRNB4, FOSB, ITGB2, CTSK, APLN, RHO, PROC, HSD17B2, CACNA2D3, IGSF11, EDAR, NOS1AP, PLCL1, CHRM5, TACR3, CCR9, PARP3, HHEX, NDUFA12, PHLPP2, E2F1, PRPH, DAG1, FOS, CHRNA9, LGMN, KCNK10, PDPK1, PARD3, CCR4, ESAM, PYY, P2RY4, MYC, SLC2A2, SLC6A9, AQP4, BMP3, PYCARD, GPX6, SCN1A, RIMS1, GAD2, PDE6D, CXCR3, CLDN11, CXCL12, ELOB, CD276, PAK1, HRH3, GRIA3, PRKCQ, DUSP2, NSF, ACVR1B, SLC4A5, CHRM3, PTH2R, PAICS, GLI1, HES7, AQP1, NME2, ACVRL1, GART, TAP2, ACTB, SAG, COX7A2, MME, APC, ALS2, CDH4, NGF, HSD17B12, GRB2, PDE4A, TNNC1, BMPR1B, C4BPA, RXFP2, DIABLO, C4A, CLDN1, NLK, ADSS2, GNB1, NFATC2, NLRP3, GABARAP, SGK1, GABRA3, ABCB11, CLDN23, PPP2R2C, CHD4, RYR2, RAP1B, SLC8A3, DDC, CAT, GRID2, ATP6V0A1, CCL8, NT5C2, RLN3, WNT7A, CDK6, SLC6A3, GABRA2, SLC1A7, THBS1, NOS1, ADRA1B, HMOX2, PPP1R1B, PDE4D, TSPO, GABRR1, CD2, PTPRC, PDE6C, CLTA, SEPTIN4, CDH2, CHRNA4, RFNG, FZD3, COL9A1, RASGRP2, NT5E, MAPK8IP2, HTR1D, NR4A1, GYS1, PGF, GZMB, CALR, UGT1A6, VEGFA, PER1, TGFBR1, PKD2L1, HCK, CFB, TYR, TNC, GATA4, FGF17, BCL10, SHC3, MAPK10, NR0B1, THBS4, ADORA1, TRDN, PDE8A, CNGA1, CYC1, PPARD, CACNG4, DSC1, MAPT, COL14A1, ZAP70, LRP5, EFNA5, CEL, PTPN7, TRAF6, HNF4A, GUCY2F, PRKAG2, NOS2, P2RX1, P2RX5, GABARAPL2, NT5M, MAGI1, HEYL, GDA, VEGFC, HES6, GRK1, ATP6V0E2, GABRR3, CCNA2, GABRA1, SLC32A1, COL11A1, WNT10A, AZGP1, COL4A1, GNA14, KCNJ10, GNAQ, EPHA2, G6PC1, ATP6V1E1, FGF3, CACNA1H, TNFSF13B, RAC3, EGFR, AKT3, YWHAH, IL9R, MECOM, CSNK2A1, ADRA2C, PVR, NDUFB11, KCNQ2, ATF4, GABRG1, THBS2, MAP3K8, CCL4, ITGB1, BCAN, TBP, MAPK8IP3, INHBA, CDKN2B, GABRB2, CD38, CACNA1D, F3, GUK1, CDH15, SLC3A2, RIMS2, ITGAL, PKM, CLDN6, CDH5, CCNE2, SLC7A9, DES, LPAR5, GUCY1A2, LAMB4, CACNG3, GABRA5, RUNX1, SSTR5, ENTPD3, SLC26A3, PDE6A, CDK2, CASP8, NLRC3, TCIRG1, CHRNA1, AMPD3, AMBRA1, COXFA4L2, TYRP1, CAMK2G, ERN1, HSD11B1L, CACNA1A, PRUNE1, CACNA1S, CLTC, CHRNB3, LAMA3, CYSLTR2, SLC22A7, CCR7, FLT3, RYR1, DLD, ATP1A1, PDE11A, KCNQ5, PENK, HES2, FASLG, GABRG2, AIPL1, GRIK4, SLC5A5, CD28, GRIN1, CACNG7, PAPSS2, CYP2J2, INS, COL5A2, OPRM1, ITPKB, ABAT, CYP17A1, ANGPT2, TNFSF10, NCOA4, CPLX4, SLC7A7, CAMK2A, SLC39A4, FN1, UBE2I, GNAI2, SLC51A, EIF2AK2, CHRM4, PLA2G12B, CLDN4, GLRA2, SCARB1, APP, NDUFB10, PPP1CA, ADCY8, MYOD1, GDF9, CPE, CHRM2, HLA-DPA1, SOX9, ARRB1, AKT1, KRT19, IKBKE, PXDN, IRF1, RALA, ATP1A2, CDKN1B, CLCF1, F10, GABRB1, NRBF2, COL6A6, MAP3K14, NEUROD1, VTCN1, STEAP2, PSME1, IL33R, CD274, CD74, NECTIN1, RET, GZMK, PRKAB2, TNFRSF21, RAB3A, PDE1C, HSD11B2, HSPA1A, TUBA1B, BAD, ATP2B1, GNG3, CAMK1, GMPR, PLCG2, FGA, PNP, SLC34A1, PTPN5, ABCC4, GYS2, NFATC3, MKNK2, TGFB1, PIK3CB, P2RY14, ADM, MEP1B, PRKCZ, CDH1, CASP3, CACNB3, F13B, TNFRSF14, NKX6-2, SLC6A2, RXFP1, BMP5, TAS1R3, IL20, STX3, KCNJ9, RELB, BMPR2, SLC18A2, NPPB, GLP2R, AMBP, ATP1B3, ADRB2, PTPN13, FOXO1, TRPC4, PTGER4, SLC6A4, C4B, CTSL, TRPA1, GUCA1A, SLC6A13, GABRR2, ACVR2A, RPS6KA3, GCK, NFKB2, NMBR, PSME3, SLC25A5, CST3, BMP10, GABBR1, SLC1A1, COX4I1, ATP2A2, COX6A1, NDUFB4, VEGFD, CLDN25, ABR, CACNG1, CHRNB2, PCK2, NPB, CXCR4, ITK, IL13RA2, VDAC2, MGAM, LPAR3, S1PR3, CTNNA2, PRSS1, CYP19A1, CCR1, CTSS, HTR3A, PLA2G4C, ASIC2, TGFB3, RELT, FFAR3, SDK1, TTN, PRLR, COL4A5, PDE9A, PRLH, TNFRSF11B, EDN3, PTPRR, SMAD3, VAMP3, YWHAE, CALML4, BDNF, STAT4, HPRT1, P2RX2, CNTNAP1, SLC34A2, HGF, SSTR2, PAX8, ITGA6, OCLN, COX7B, CACNG6, NEFH, GABRA6, COX5B, NFASC, SLC4A2, RASGRF2, VTN, GRM8, CLDN20, NPY2R, TGFB2, JAK2, CHRNA5, RCVRN, KCND2, ADCYAP1, SLC3A1, CNR2, GRIN2A, SLC26A6, TRPV1, IL7R, PRLHR, ACVR2B, KRT17, TRIM25, AXIN2, AGT, MYL9, DAPK2, ATXN1L, EGF, GLI3, MICB, PTPRN2, ACVR1C, CYSLTR1, PRSS2, MPZ, TRPM2, JAG2, CAPN2, ERBB3, ITGA5, SLC40A1, CA12, RAC1, TF, SLC2A5, PCK1, NLGN3, COL5A1, PFAS, KCNJ11, F2RL1, CEBPA, WNT7B, TUBA1C, PATJ, GABARAPL1, ITPR3, SDC1, AKR1D1, CACNA1I, DSG2, PTGER2, LMNA, HLA-DQB1, TRPV6, TLR2, PROZ, CCL20, ITGA10, PDE7A, ITGA11, LTB4R, DAPK3, NLGN1, MMP2, NPPA, RPS6KA2, FLNA, TNN, COL4A4, ESR1, GALR1, CNTN2, PGM1, CDK4, SLC12A5, B2M, NFE2L2, SCN2A, SLC18A1, PPP1R1A, NFKBIA, CACNA2D4, UNC13A, PBX1, XCR1, GPX3, ACTA2, NDUFS5, SERPINF2, ENTPD8, OXTR, TRPM4, STXBP1, PDE10A, SLC17A8, KCNK2, IL18RAP, SLC11A2, GRIN2D, SLC17A7, ITGA3, EIF4B, TNR, PRKAA2, KCNJ16, PKN1, TBXA2R, CLTB, ATP4A, TNFRSF11A, RAB11A, CREB3L1, UGT2A3, SQSTM1, CA1, PPP3CA, BRAF, SLC9A7, ADRA2B, COXFA4, FZD8, CRHR1, PLD1, DFFB, LAMC3, GADD45B, AMPD2, PIK3CA, ANGPT4, GNAO1, ITGB4, DUSP4, CLDN19, KRT13, CNTNAP2, RFX5, SLC1A3, ADCY3, HCAR2, CPB1, TSHB, COL28A1, ENTPD2, F11R, PRKACA, MMP13, TRPC5, RARB, ABCC3, GH1, EDN1, PKN2, WAS, CNGA2, COL6A3, PLCD4, SPI1, RPS6KB1, F2, TAP1, P2RY8, RAB27B, IL17RA, ACTC1, ULK2, SRD5A2, BEST2, ABCB1, FZD5, MYH7, CCL7, CDC25A, EZR, GNG5, ATP6V0B, DLL4, TPH2, SCN3B, NFKB1, STMN2, MYL2, EEF2K, ATP1A3, NDUFAB1, SGK2, PAPSS1, PARD6B, COX7A2L, FGF18, SCN1B, PDE6G, AK7, MASP2, NEGR1, PDE6B, CTSC, CASP1, ALOX5, CCL13, NOTCH1, MAP3K20, PRKCA, CYLD, ITGB3, FGF14, ATP1B2, ABCG8, PLA2G3, GUCA1B, SLC6A19, ENTPD5, PPP3R1, SLC38A2, CPB2, MGLL, TADA2A, KNG1, GRIA1, TRPM6, CHRNA3, STX1B, ADCY2, GRIK2, CIC, WNT3, CA4, HCRTR2, MR1, GRK5, CFH, PDE6H, CFI, NME1, GRM5, MAP3K3, L1CAM, SLC9A1, PLCD1, C5AR1, ACKR4, UCN3, PIM1, IL20RA, SLC7A8, TNXB, GLYATL1, KRAS, KCNJ5, COL6A2, CAMK4, GNG7, IL12RB2, CALM1, EDA, MAP4K4, URAD, TNNT2, ATXN1, LRRC4, NTRK2, PDGFD, CYCS, ACKR3, FGF2, ADCY9, AVPR1A, IL2RG, PIK3R2, KCNMB4, LFNG, NDUFA13, PPARG, NHERF1, LPAR6, CYP21A2, LCP2, WNT5B, UGT2A2, PRSS3, PDE4B, CD55, PIK3R1, RIPK1, CACNB4, RGS9, ENPP1, NPBWR2, CYP1B1, FZD9, PCLO, PGM2, CACNA2D1, SLC36A1, LRRC3B, BSN, CTSZ, ADCYAP1R1, NTS, TAPBP, ERBB4, SLC4A4, CYP7B1, ROBO2, SLC38A3, MALT1, F2RL3, KCNQ4, PRKG2, SSTR1, GRIN2C, CACNB1, LDLR, RAPGEF4, INHBB, FTH1, NT5C3A, PRL, PAK2, CFTR, OPN1MW3, DRD4, PARP2, HEY1, PPP2R5B, GLRA3, CFD, CREB5, HTR4, KL, KCNJ8, GAD1, PTK2B, APC2, FGF7, KCNMA1, GRIN3B, NEFL, HTR1B, VSIR, DUSP8, GH2, CTRL, CYBB, GLS, CACNA1B, NGFR, WIPI2, PRF1, GUCY2C, GNGT1, VCAM1, UBE3A, GNAT2, MAP3K5, MYH7B, COL1A2, LMNB1, RPS6KA6, HNF4G, CD22, RUNX1T1, CRH, SYT1, MAGI3, BMP4, ENPP3, ITGAX, CHRNG, PTGS2, NCF4, DAB1, GPER1, ITGB7, CHRNA2, MNX1, AFDN, CACNG5, NDUFS7, GRP, IL1B, AR, CCR5, C1QA, EDN2, SIGLEC1, THRB, SLC12A2, FLNC, IL18R1, IL17RB, NLRP1, TRADD, ATXN2L, ESR2, PLCE1, CTRB1, COL2A1, PDE2A, FOXA2, F2R, GRM7, DUSP10, ITGAV, HTR5A, DSC2, SCTR, SOCS1, FGF1, ADCY5, GNG12, LAMC2, ABCC8, COL4A2, HNF1A, C5, GSTA1, KCNJ15, MC4R, SLC24A1, JUP, TRHR, ELK1, AK5, STAT1, CSF2RB, HCN4, GABRA4, FZD1, RIGI, ADORA2A, BTK, SERPING1, GABRD, TNF, CCND1, CFL2, CLCN2, ADORA3, AQP9, KCNA4, BMP7, COL12A1, PLCB1, DLG3, CLDN18, C1QC, RASGRF1, STAT3, PDIA3, SLC37A4, KCNJ13, INA, CTSH, DCT, GPX2, HES5, NTRK1, BMP2, STEAP1, SLC6A1, TRPM5, SLC5A7, SRC, KIF5A, RAB3D, STIM2, NPFFR1, WNT2, CAMKK2, ITGA4, TRPC1, FOXO3, GLG1, GPHN, GLRB, NCEH1, NME4, SLC1A2, PLA2G6, BHLHA15, WDR5, CDK5, UQCRH, GDF10, TRAF2, PLA2G4F, NR1H4, KAT5, CPA1, ACE2, KCNN3, GRM3, PLCB4, LPAR2, EDNRB, COL4A3, ITPR2, FGB, STK3, WNT1, KCNJ1, AP2A1, ANGPT1, BTN3A3, CACNB2, VAV1, PDE5A, SLC8A2, CHAC2, GABBR2, ASGR2, SLC5A1, PPP2R5E, SLC6A5, CAPN1, PRKD1, MRAS, MC1R, CNGA3, MAG, ADRA1A, GRIA4, DNM2, GUCY1B1, NDUFV1, UTS2R, RXFP3, PDE1A, KCNK9, PRKCE, NR4A2, ABCG5, GNA13, HOMER3, CHAT, SSTR3, DAB2IP, LEPR, NCAM1, WNT6, GABRP, CALCRL, WNT10B, FGF10, ADCY1, EPO, SLC9A3, PPP2R5D, DDB2, GRIN3A, JUNB, ATP6V1A, TCF7L2, RAC2, ORAI1, CADM1, CLDN15, NQO1, ARRB2, KIF5B, MAPK8, MAFA, GJA1, ABCG2, RAPGEF3, TAOK3, UCN, OPRL1, CTSB, CLDN14, ATP2B3, ATF2, MITF, NTSR1, NLGN4X, GLRA1, VIPR2, GNG2, NFE2, GNA11, ATG101, KISS1R, PPM1B, LAMB1, NOD1, NPY1R, P2RY2, HLA-E, CXCL6, RASD1, DLGAP1, LRRC4B, MYH6, F9, SLC30A1, GADD45G, UNC13C, GDF5, PPP2R2B, PDE3A, TNFRSF19, ARLN, NCF1, CACNG2, KCNJ4, WNT4, ACTN2, CLDN5, HCN2, NPFFR2, FGF6, BMP8B, KCNQ3, REN, HK1, PTGIR, HDDC3, LYN, ITPR1, DLG4, GNB3, CAMK1G, ATP2A1, KCNJ3, NDUFA6, WNT11, GRM4, KRT18, LCK, PIK3R6, IRS2, CD99L2, ASIP, ITGB6, GRID1, SMAD4, PLAU, SLC2A1, SOD1, MYLK, LAMA1, TTR, KCNJ6, ULK1, GRIK5, CADM3, CREB1, MAP3K12, HIF1A, GSTP1, BCR, GRIK3, DVL1, GDF11, KCNJ2, HSPB1, TUBA1A, AVPR2, TLR3, NR5A2, ATIC, COL1A1, BAX, DOCK2, CDK5R1, DHRS11, CANT1, UGT2A1, AQP8, P2RY13, CLDN3, CNGB1, TAC1, TACR1, PRKCH, PLA2G1B, FGG, GNAS, ADORA2B, MYL3, PIK3R5, PRTFDC1, GPX7, CTBP2, BDKRB2, COL15A1, SCRIB, CELA2A, HSPA8, ECSIT, LPXN, SV2B, PPAT, NTNG1, TRIM7, NR0B2, CANX, RORA, OPRD1, DNM1, GRK6, MDH1

Column: 41598_2021_4255_MOESM3_ESM.xlsx-YR1d-vs-YR90d-Unnamed_4
Caption: related to pigment synthesis in the YR45d vs. YR90d comparison (Fig. 7 and Table **S3**)  Supplementary Table S3
Genes (1224): PRSS2, KRT17, GNB3, ABCG5, LAMA3, RASGRP2, MAPKAPK5, WNT2, GJA1, TSHR, KCNJ12, ATP1A3, GABRA6, RDH11, COL4A6, BSN, GADD45B, SLC1A1, GRIK2, WNT2B, GALR1, PRLH, ADM, TRDN, DLG4, SCN4B, ITGA8, PPP3CA, COX7A2L, CACNA1S, CDK5, SCN1B, RELB, B2M, FOS, FGF17, WNT6, GRIA1, CASQ2, MYH15, GABBR2, B4GALT1, SLC18A2, PENK, CACNA1D, NR4A1, CTRL, DAXX, YWHAH, NFATC2, AP2A1, CPLX4, C3, CYP17A1, TSC1, COL15A1, TCF7L2, COXFA4L2, MPZ, C1QA, ACE2, PTPRN2, GRIN2C, AOX1, CACNA1F, FZD5, PPP3CC, SSTR1, NKX6-1, CHRNG, ERBB3, MMP13, PTCH1, CNGA2, EFNA2, RAPGEF3, PXDN, CD99L2, PHKG1, CALCA, HTR2C, GNG4, LHCGR, PDE1C, ACTA2, SLC9A1, GABRG3, PLA2G4A, SLC2A2, KCND2, CLDN15, CD22, FZD1, TGFBR1, KCNQ5, AMBP, NEFL, MAGI1, LAMB1, HPD, HTR2A, PPP1R12B, RPS6KA4, CHRNB1, ABCB1, ATP1A2, HSPB1, PPP1R1A, PPP2R2C, MAP4K4, MMP2, GLS, NLK, CYBRD1, CNGA1, CAMK2B, CTSL, ABCB11, HTR1B, PRKCZ, COL4A2, EPHX1, GADD45G, CTSS, HRH1, CA12, SLC12A5, TAAR1, NR4A2, CPA2, EDN1, TNFRSF14, CLDN4, CYCS, HLA-DQB1, DHRS11, INS, SLC1A7, SLC6A13, KCNMB4, ACTB, TNR, ASPH, CDH15, CLDN8, RAB27B, MYLK4, KCNQ2, GAD2, PARD6A, PAK4, AQP1, NFKBIA, ATP6V0A1, GNAI3, UNC13C, EDNRB, FGF18, CTRB1, IRS2, PPP2R5E, TH, MAP3K5, SGK1, CHRNB3, DLGAP1, AGO3, PRLR, ATP1B2, RETSAT, PLA2G4C, MICB, DBH, CD276, CHAD, SLC51A, VDAC2, AZGP1, TNNC1, PARD6B, TSHB, SERPINF2, CD28, RFNG, TAP1, DGKQ, PROC, SCN3B, GNA11, CAMK2A, ATP6V0E2, F2RL1, KCNJ15, DDC, PRKD1, CD40, RIMS1, EPO, HES6, GRPR, RAPGEF4, SLC7A9, RYR2, E2F2, DGKD, HTR1D, HIF1A, WNT4, TRIM71, SLC2A1, AQP9, ATP6V0D1, COL4A3, TADA3, MEP1A, PDE4D, NSF, WNT10B, FAH, CLDN10, PPP2R3A, CLDN19, ST3GAL3, OCLN, SHC3, CEL, VCL, MAPK8, NCK2, GABRA4, ITGAV, PKM, CACNG7, PPP2R2B, EEF2, TOMM40, SSTR2, ITPR2, GYS1, FRAS1, ITGB1, NLGN1, PLA2G12B, LAMB2, NECTIN3, L1CAM, PRF1, S1PR1, VIP, GPX7, FUT8, SLC38A2, VIPR2, INSR, ASIC2, MAP4K3, CA1, CHD4, CNTNAP1, RASGRF2, KCNQ4, OPRM1, CACNG2, ARHGAP35, BEST2, MGAM, PAH, ARAP3, ATP6V1E1, NOTCH1, MAP2K4, ADAM10, GNG2, HCN4, CTSB, CREB1, ABHD6, PVR, CHRM2, GRB2, ATP2A2, ARRB2, TGFB1, SERPINE1, RXFP3, WNT16, SLC18A1, RHEB, CADM1, EGFR, CACNG3, KCNK5, PTPN5, NTS, RPS6KA3, PTGER4, F2, GLP2R, CLDN6, GCGR, ANGPT1, HLA-DPA1, SLC11A2, ITPKC, PRPH, PPP2R5C, NPY1R, TBXA2R, PRLHR, CRHR1, ADCY3, CDKN1B, AOC3, ATP6V0E1, RIMS2, COL5A3, KCNJ16, APC, GCH1, CACNA2D3, DGKA, KCNMA1, NR1H4, JAK2, PATJ, PTAFR, CHRNA5, NMBR, EDN2, CHRNA2, TNXB, AGT, DRD4, HNF4A, RAB3D, SRD5A2, G6PC2, ITPR3, HK1, LAMA4, GNA14, VWF, SRF, KIF5A, BAD, BHLHA15, ITGAL, MAP3K9, PSME3, CHUK, C5, ST3GAL1, AKR1D1, GABRG2, PTPRF, DLD, P2RX2, PLCB3, CHRNA3, ITPR1, ESR2, GABRP, MME, COX7A2, F10, PTPRN, PSME1, PARVB, PLAU, HSPA2, ADRA1B, DUSP2, SIGLEC1, IL7R, P2RX7, SLC7A8, NEGR1, KCNK2, RAB11A, GRIK1, SLC12A2, ECSIT, PARD3, FLT3, SLC6A3, RAPGEF2, COL11A1, GAD1, B4GALT4, PLCE1, MYL9, FGA, LAMA1, CALML4, ITGB5, CALM1, KRT13, RAC3, UCN, TRPV6, SLC6A11, TLR3, AGO4, TAT, ICAM1, SELP, CYP27C1, TNNT2, ABAT, ITGA3, MIF, CAMKK2, CASQ1, PRSS3, MYL4, ALPI, ATP6V1A, CHRM3, MASP2, EIF4E, THBS1, CYP7A1, ITPKB, NFKB2, CHRNA10, ADCY1, CXCR4, KRT18, DSC2, MAPKAPK3, CAMK2G, PPARA, GNG7, FOXO3, PNMT, PRKAA2, LFNG, KCNJ5, NPR1, LRAT, TLR2, GADD45A, COXFA4, DUSP8, SCARB1, NCEH1, ATF2, SV2C, HGD, PIK3R1, TNN, CHRNA9, B4GALT2, BDNF, DGAT1, MAP3K12, ROBO2, CD74, KCNJ10, SLC4A5, SLC22A7, GNGT2, GGH, CLOCK, SCN5A, PPP2R5D, CYP11A1, RBPJ, TGFB2, F7, ITGB8, PRKCA, KDR, PDIA3, CALCRL, CPLX1, KIF5B, DUSP4, PRKAG2, PDGFC, LAMC1, GRIN2A, HOMER3, VCAN, CACNB2, NOS2, LEPR, GABRR2, F2RL3, CRHR2, NF1, CELA2A, PLA2G1B, GLRA1, GPHN, MAFA, EPHB1, SLC32A1, NPBWR2, IL1RAP, SSTR5, COL14A1, CAMK1G, CNGB1, UGT2A3, NPY2R, TAOK1, CPB1, CACNG4, GPR83, PRKAB2, CYP26B1, RELN, GABRB3, QDPR, CIITA, HTR7, RAPGEF1, CLDN18, ACTC1, PTPN7, P2RY2, KCNQ3, CDC25A, FFAR3, ITGA10, CLTB, ATP2B2, PRL, DUSP3, CFH, ADCYAP1, SLC39A4, ATF4, LPAR3, IGF1R, CASP3, LAMC3, ABCG8, IRF1, CCK, KIT, PDE1B, CACNG6, CLDN14, HCN2, IL2RG, PSME2, SPHK2, PKN2, CLU, STK11, CPE, PTGER1, HCRTR2, RPS6KB1, FGF2, EFNA3, ITGA5, ITGB3, CAMK1, RAC2, NTN1, PGF, MYL2, CREB3L1, JAG2, FGF1, EGF, GPX3, KCNN3, EIF4EBP2, RAB3A, GRIN2B, GPR156, PSD2, ABCC8, COL6A3, STX3, ATP6V1G1, PCLO, CNTNAP2, AKT3, TOMM40L, PLCB1, SLC3A1, IGSF11, FGG, PPP2R3B, LPAR5, WNT7B, HSD17B2, NFATC1, HHIP, ADORA2A, GABRA3, ADCYAP1R1, GRIA2, PDE3A, HES2, CACNG1, SLC15A1, JUN, UGT2A2, PHKA2, HSPA8, KCNJ11, SCN2A, GRIK5, C3AR1, FGF10, DGKI, ITGA2, GRIN3A, CANX, MRAS, COL1A2, RAC1, S1PR3, CHRNB2, PLA2G10, FPGS, ATP6V0A2, CACNA1C, FGF6, CST3, PPP1R1B, PKD2L1, GABRB1, KCNJ9, NPFFR2, PDE2A, CLDN25, NKX6-2, CFD, DNM2, CHAT, RYR3, GHRH, STIM2, UGT1A6, LAMB3, CYSLTR2, AVPR2, COX5B, AQP4, FN1, HOMER1, KCNJ13, GUCY1A1, ANGPT4, MAGI3, UTS2R, STEAP1, ITGAX, TRPM2, DUSP1, GLG1, MDH1, LAMC2, AQP8, COL6A1, LDLR, TAOK3, THBS2, FGF20, ITGA11, BDKRB2, MAPK11, VTCN1, PDE4A, MYL11, DAG1, CDK5R1, TRPV1, NLGN4X, ADH5, NFYB, TAP2, CD38, NGFR, ATP1B3, ENTPD2, CD55, SLC6A1, MMP9, SLC8A1, SLC6A4, CLDN22, GNAI2, SLC5A1, GRM8, TPO, HSD17B12, CACNG5, MAPK8IP3, GNAO1, KIF2A, MYH6, PTH2R, CCL4, GNG13, NR5A2, HMCN2, GNGT1, HCAR2, PTK2B, CAMK4, CD274, KCNJ3, LRRC4B, DNM1, GAL, ESR1, GABRB2, GPX2, HKDC1, GLS2, SGK2, UNC13A, LPXN, OPRD1, GRID2, KCNK9, LTB4R, AKT2, C1QC, AXIN1, ZYX, WNT7A, ATP6V0C, FCRL3, CAV3, CAV1, ADRA2B, FLNC, SYT1, CAV2, NLGN3, NEFM, THBS4, PLCD4, CACNA1I, ST3GAL2, HEYL, NFYC, ADRA1D, ATP2A1, ITGA6, GABRD, MYC, PYY, PDE7A, IL9R, DSC1, CHRNA7, CHRM5, CACNA1A, F3, SLC17A8, SRC, IL33R, ITGA1, BRAF, PRKD3, GUCY1B1, CALR, PDCL, PLCG2, NTNG1, PSD3, ATP6AP1, GRIK4, VSIR, GSK3B, RGS9, PCK1, IAPP, RASGRF1, CDK6, NFASC, TRAF2, TNC, GZMB, MPDZ, CACNA1G, SLC6A2, CHRNA1, TACR3, MAX, PHLPP2, STXBP1, MYL7, HSD17B3, MEF2C, LRRC4, FGF3, ABCC4, DSP, LEF1, F13B, AGO1, SCN1A, PDE11A, ALDH1A1, TAC1, PLAT, GRM2, LAMA5, HTR3A, HES5, GOT1, CLCN2, SLC5A7, HSD11B2, PAK5, COX6A1, AGBL4, P2RX1, SLC16A10, SERPING1, APC2, SOX9, GH1, SCRIB, COL9A3, TYRP1, MNX1, DGKB, MECOM, B3GNT7, ROCK2, DES, DDIT4, NCAM2, IFNAR2, HMOX2, F2R, GH2, RDH12, CACNB3, TRHR, NRCAM, PRKCE, GRK6, PTS, PCBD1, CFTR, FZD8, TAPBP, STK4, KCNJ2, FLNA, CYP7B1, PLA2G4F, GABBR1, ADORA1, GPX8, PPP2R2A, SLC25A10, STMN2, MAPK13, GABRA1, SCTR, SULT2B1, PRKG2, HSD11B1L, SOD1, CHRM4, AGO2, GABRR1, NPY, NPPB, AFDN, GNG5, GRIN2D, P2RX4, PTPRM, C4BPA, ATP1B4, ATP2B1, ADCY9, KCNJ4, SLC8A2, ADORA3, HDAC1, MOCS1, NEFH, DRD5, UNC13B, ATP4A, PTEN, DPP4, NTRK1, CACNA1H, ABCG2, STX1B, RPS6KA5, ADRB2, NCOA1, PTH1R, XPNPEP2, CRH, LPAR2, SERPIND1, PPM1B, PTGS2, CCNE2, MAP3K20, SOCS3, NDUFV1, C4A, NTNG2, NAPA, S1PR2, AKT1, GNAS, SLC1A2, ACHE, RPS6KA2, SLC3A2, P2RY13, FZD3, NOS1AP, CACNA2D2, CCND1, SOCS1, LRRC4C, COL5A1, HEY1, FOXA2, GABARAPL1, HSD17B7, VAMP3, GYS2, GPX6, ANGPT2, LMNA, SLC6A9, GHR, RPS6KA6, CYP2J2, TBPL1, TSPO, PSD, CHRNE, TTN, GRIA4, TRPM5, SLC40A1, ADIPOQ, ARRB1, AKR1B1, ADCY5, P2RY14, CLTC, STAT1, SDR16C5, KL, ATP2B3, PLA2G3, MAML3, GABRR3, PLCB4, MEP1B, EZR, GNG12, SOCS2, BCO1, GCK, GABRA5, TNNC2, MET, DLG3, MAPK10, GABRA2, SLC2A3, PDE1A, F9, P2RY8, MFNG, CLDN11, SLC6A5, TRPM4, PLCD1, CFB, KNG1, GABRG1, PPP3R1, PROZ, GRM7, PTPRR, RDH13, SV2B, HOMER2, COL9A1, NLGN2, C4B, EP300, PPP2CA, CACNB4, COL1A1, ATP1A1, SLC34A1, OXT, ADCY8, UCN3, TYR, FGB, INA, GRM4, FLNB, CFI, MR1, P2RX5, CPB2, CPA1, ITGB7, GLRA2, NEUROD1, GNB1, TACR1, LIPE, MAPK8IP2, COL28A1, ITGA7, CPLX3, VEGFD, SLC34A2, COL4A1, RCAN1, COL24A1, GRIA3, LPAR6, SDC1, NR0B2, CHST6, STEAP2, COX4I1, PARVA, LCP2, ACTN3, CA4, HSPA1A, SPDEF, PDE4B, CYP26A1, DUSP10, GLI3, NPPA, PPM1A, CD6, EREG, ESAM, CYP19A1, AGTR2, ADRA2C, TRPC1, NTRK2, NECTIN1, OXTR, DHRS3, IRF8, CACNG8, TGFBR2, TPCN2, CNGB3, DSG2, MC1R, CHST2, C5AR1, APP, RLN3, P2RX3, COL6A2, CLTA, ITGB4, DLL4, KCNK10, SLC25A5, CLDN3, MC4R, E2F3, CNR2, NPFFR1, PRKACB, CACNA1E, CCKAR, CAMK1D, APLN, SLC10A1, TFPI, KCNJ1, ERBB4, SLC8A3, ATP6V1B2, SLC4A2, FREM2, B3GNT2, GRID1, ZNF362, RBL2, CDH1, SLC26A6, TGFB3, GRIK3, CNTN2, FTH1, NOS1, RASGRP3, EEF2K, SLC7A7, F2RL2, GRM5, CLDN5, WNT3, MCHR2, PAK6, CHRNB4, PPP2R5B, MGLL, CNGA3, CHRND, CDH2, P2RY1, GLRA3, NPB, DGKH, PCK2, SLC9A3, MCU, COL4A4, WNT8B, ACTN1, PLCG1, KIF24, MC5R, GUCY1A2, CBR1, CHST1, MYH7, CADM3, GRM3, COL6A6, SLC37A4, CTNNA2, ACTN2, GRIN1, SERPINC1, KCNJ6, UGT2A1, VEGFC, WNT11, PRSS1, HLA-A, TPH2, FLT1, CACNA2D1, MAPK12, FZD9, SLC4A4, YWHAE, GLUL, SLC26A3, RFX6, JUP, COL12A1, CLDN20, CDH4, COL5A2, GLRB, SLC6A19, NCAM1, PAK3, PRKCD, CACNA1B, HTR5A, GSTZ1, ADCY2, HRH3, KRAS, PXN, VTN, PIK3CA, RYR1, DUSP5, LPAR4, CAPN2, UQCR10, PIK3CG, KCNN2, MAPT, RXFP2, OPRL1, HNF1A, CACNB1, MOCOS, PTGER2, GNG3, COL13A1, PIK3R5, KCNQ1, EPOR, CACNA2D4, LGMN, SV2A, RASD1, MYL3, DHFR, SLC17A7, COL2A1, FZD4, PAK1, SLC1A3, MAPK8IP1, SLC38A3, PCBD2, SLC30A1, FLT4, G6PC1, ALPL, DCT, PRKACA, RASGRP1

Column: 41598_2021_4255_MOESM3_ESM.xlsx-YR45d-vs-YR90d-Unnamed_4
Caption: related to pigment synthesis in the YR45d vs. YR90d comparison (Fig. 7 and Table **S3**)  Supplementary Table S3
Genes (559): MYH4, KDR, AMOTL1, LARGE2, BMP5, GYPC, CDKN1B, DOT1L, LPCAT2, MYH6, PRUNE1, AMPD3, B3GALT2, ITGA11, WNT11, ARHGEF18, EDAR, ACSL1, B3GNT2, PCBP2, GCDH, HADH, FZD4, MRAS, CXCR4, AQP1, ITGB1, HAO2, ITGB7, ATP2A1, WNT16, LPL, CANT1, IGSF5, CLDN3, CCL4, COL4A1, ACSL3, JUN, BMPR2, SUMO3, SDHA, NHERF1, GALNT14, LARGE1, ALAS2, UGT2A1, CALM1, GNG2, GADD45G, COLGALT2, FCRL3, ALOX5, VEGFA, FH, MAN2A1, CCND1, ITPKA, UGT2A2, ITGB5, ARHGEF2, ATP6V0D1, NDUFB10, CD38, GABARAP, CHAC2, TUBA1A, TUBA1B, PLIN1, PIK3C2G, IDH3G, PLPP3, ARG2, NDUFB8, GPC1, PRKAA2, CHIA, GNB1, ROBO2, CLDN8, PDCL, PSPH, GCH1, MGST2, NDUFA12, ECHDC1, HSD11B1L, MLYCD, MMP2, MYL2, FZD9, SDHB, B4GALT1, GSTA2, NOS1, ROCK2, GABARAPL1, ACER1, SCD, PARD6G, GOT1, NRF1, GMPR, UQCRH, FOS, GYG1, ACOD1, COL6A3, LIPE, MTMR3, XYLT1, NGF, DGAT1, AXIN1, P4HA1, ITPR1, CACNB1, SRC, CTSL, OAT, AOC3, ACTC1, ACSBG2, PLAAT4, ST3GAL2, SDS, IL1RAP, RDH11, DNMT3A, ATP1B2, GNE, PYCR2, NT5C2, COASY, AGXT, ATP4A, MTMR7, CXCR1, PTGIS, SDC4, TNFRSF11B, FASLG, NNT, RDH13, GYS1, MET, FZD1, CYP8B1, TYMP, ST8SIA6, ACACB, PLPP2, MAPK12, ADCY9, AHCYL1, UQCRC1, C1GALT1, GALNT9, MPP4, BLVRB, GPAM, ELOVL7, TNNT2, LAMC3, RAPGEF6, ANPEP, ADCY1, CDH5, ABAT, ARG1, SLC38A3, COXFA4L2, ADCY2, PDPK1, ACTR3B, DGKE, CD36, ETNK1, COL6A1, GNG5, PRDM9, PAFAH1B3, NPR1, SMAD3, LAMA1, ITGA7, FADS2, CYP2R1, SELENBP1, GDA, ITGA6, COL4A3, FABP7, MYH10, CACNG2, GNAI2, DHFR, MGAT5B, MSMO1, PIGA, CLDN23, MYH15, CA9, GADD45A, CBS, GSTM3, GGT1, ACKR3, CCN2, IDO2, IL20RB, CLDN14, SPHK1, B3GALT1, MGAT4B, CACNG1, CACNA1F, NAT8, ACSF3, CLDN15, PNP, GLUL, ITGB6, EZH1, AMPD2, ACOT12, PFKFB2, APLN, BHMT, WNT2, AGPAT3, MICALL2, BBOX1, GNG13, TGFBR1, GALNT18, TNC, NDUFS1, IL33R, TGFBR2, PIP5K1A, CASQ2, GK, CGN, GGCT, PFKFB1, DGAT2, GCLC, CLDN5, TXN, PIK3R6, ACTN2, COX6A1, ITGA5, PDE2A, DHDH, SLC8A3, CALML4, PPP2R2C, SLC4A4, RYR1, LDHD, HBA1, ACAA2, COL4A6, NDUFAB1, AK6, GLI1, PDE1A, HK1, CYBB, COL4A5, PHOSPHO1, CD40, NT5E, ATP6V0E1, CYBA, DGKD, PXDN, SC5D, SUMO1, PRKAG2, B3GNT4, PAH, FTH1, CKM, SMOX, TYR, GLO1, ATP6V0E2, FASN, DEGS2, WNT2B, FABP3, INHBA, CYP24A1, ACSL4, ACTN3, CACNA1S, GAMT, EGR1, FZD10, BMP8B, CA12, PDE6H, CYP2J2, FREM2, PARD6B, PRODH, GLS, TKT, CHAD, GATM, BLVRA, AGPAT1, WNT10B, GALNT6, PPARGC1A, DAG1, CACNA1D, SIRT7, NFE2L2, ADPRM, MAP1LC3B, WNT1, IL17RA, SUMO2, LIPG, ENTPD3, NGFR, TNNC1, LAMA3, CA4, SUCLG2, MTHFD2, GALNT8, QDPR, MARVELD2, PATJ, ALPL, MEF2B, NME2, CXCR3, AQP10, SPAM1, NANS, GGT5, ITPKB, TF, TNFSF13B, IL20RA, NANP, ACSS1, OXSM, SLC27A2, ATP6V1B2, ALDH6A1, SMYD1, TNFRSF21, CPT1A, CACNA1C, CCR6, F2RL1, MYH7, CACNG7, MYH7B, HPSE2, CSAD, ATP6AP1, RUNX1, LRRC3B, INPP5J, CNDP1, CYC1, CD81, PIP5K1B, ACADL, SLC33A1, GPX7, LAMA5, ACTB, MYH11, TCF7L2, LPIN1, B4GALNT1, PGM1, GPX3, TTN, NT5C1A, DUT, ATP5MF, COL9A1, CDH1, MYL9, MYL3, DHODH, MAT1A, DAD1, COL6A6, ALAS1, IL1B, ACADM, COQ7, GALNT17, CLDN4, DUSP1, ST3GAL1, CLDN11, GNS, CXCL12, SLC11A2, KMT5B, ALG14, PLCD1, GADL1, GNPDA1, HSD17B10, WNT3A, CP, COQ6, PLA2G6, MTAP, FPGS, SGMS2, SLC8A1, NMRK2, ACER3, CACNG6, DBI, HMBS, GLUD1, ACADSB, HDDC3, NDUFA8, HMCN2, ACVR2B, RDH12, BMP2, PIP5K1C, ENTPD5, PDGFA, OCLN, ITGA8, UPP1, PFKM, PLA2G4F, ETNPPL, RAC3, MYLK4, PLIN2, MDH1, CERS5, IMPDH2, RDH8, LAMA2, CAV3, SLC7A11, P4HA3, GMPR2, ENO2, LEF1, ACTA2, NDUFA6, LIFR, MGAT4A, FUT9, CAV1, ACKR4, IGF1, ELOVL1, GAA, DES, INPP5A, BDH1, B4GALNT3, PTGES, PLPP1, WNT7A, PLCB1, WNT10A, B4GALT3, MTHFR, WNT5B, CYP26B1, PCNA, RYR3, PPAT, TECR, PTCH1, CYP4F3, ATP1B4, HEXD, CERS2, PTGS2, CKMT1A, ME3, ST6GALNAC5, GNGT2, GADD45B, TJAP1, UPRT, PLAT, ADH5, MYL6, LIAS, EDN1, EPOR, AK1, MGLL, GFPT2, ST6GAL2, DDB2, NOS2, ST8SIA5, VDAC2, MEF2C, TJP3, PLD4, BAX, LAMB3, SMPD3, GPX8, EPB41L4B, ELOVL6, PTGES2, NADK, SPHK2, GFUS, SMAD4, NDUFS7, ATP1A1, CDH2, MAP1LC3A, SCN2A, MAN1C1, PDE10A, HACD1, ITGA1, MGAT4C, PPARD, CAV2, CXCL14, MYH9, FDPS, ACP5, PI4K2A, IL20, TRDN, UQCRC2, GAD1, PDE11A, BCO1, PIK3CG, CS, GNA14, TNFSF12, CMAS, ASRGL1, ICAM1

Column: 41598_2021_Article_4255.nxml--Gene_name
Caption: SCARB1, DGAT2, GCHFR, PTS, PAPLA2, VIM, CSF1R1, APOD, TYR, TYRP1, MITF, SLC45A2, OCA2, and GPR14**3**  Representative pigmentation-related genes differentially expressed in each compared groupsLog2 (FC)Pteridine synthesisGCH1SLC2A11CSF1R1PTSQDPRSOX5PAX3Carotenoid synthesisSCARB1DGAT2PNPLA2APODBCO2Melanin synthesisTYRTYRP1DCTMITFMC1RPMELSLC45A2OCA2GPR143KITASLC7A11
Genes (21): QDPR, SLC7A11, DGAT2, SLC2A11, MITF, MC1R, TYRP1, DCT, APOD, PNPLA2, PTS, GPR143, SOX5, PMEL, SLC45A2, OCA2, TYR, PAX3, GCH1, SCARB1, BCO2
